Paper: PMC8986983
Source: Rummagene, which extracts columns of genes from supplementary tables. Genes are given as human symbols even where the study used another organism, and not in the table's order.

Column: Table1.XLSX-Patient_Mutation_Sequences-ANN_0_GENE; fgene-13-851496.nxml--Gene_name
Caption: Click here for additional data file
Genes (13): TNRC18, TOP2A, NCS1, THRAP3, CCDC59, SLF1, ZC3H7B, COX5A, LIPH, ATP10A, FAM184B, TRPM3, NDUFS4
